Paper: PMC5242055
Source: Rummagene, which extracts columns of genes from supplementary tables. Genes are given as human symbols even where the study used another organism, and not in the table's order.

Column: 12859_2017_1477_MOESM2_ESM.xlsx-Table_S3-Unnamed_2
Genes (1090): MAP4K4 CAV1 GAL SLC27A1 ZNF195 DCLK3 GABARAPL2 LEMD2 DDAH2 HAUS5 REL NCR3LG1 GTPBP2 SYNC ID1 BAZ2B GID8 CSNK1E EGR1 PAQR4 PEMT KCTD15 NOLC1 ITPRIP RUSC1 IGSF10 FLAD1 CDC34 ACACA CEP128 RAB24 PIM1 GRIN3B ANXA11 TYK2 PDPR NASP TMEM245 TRAF1 TMTC1 ITPRIPL1 SLC39A14 FBXO25 SCRIB MTX1 CEP70 KIF5C ADAM15 RAB8B MBTD1 SPATA20 GNL3 C4orf33 SLC35F6 RAB40C KIAA1217 PEX10 GNA15 GUCY1A1 RNF157 EIF5A RIPOR2 LSG1 IL31 CYFIP1 GNG10 ADGRE2 TSPAN33 TTC23 NUCLEOLIN FEN1 LMO7 BRI3BP MAX CCL7 HEATR3 VSNL1 RPS3A POLM ADAMTS15 POLR1E PEAR1 BST2 STMN1 MYL12B TSPAN9 PHACTR2 VEZF1 UROD LPCAT2 PLCE1 ABCA4 ZNF648 ZNF331 TMTC2 POLR3GL FSTL3 ATP1B3 LUZP1 GABARAP GMPS MSI2 NFAM1 CTF1 SLC14A1 CLCN5 CALM2 MAZ PARP8 PPP1R27 PDE1C COMMD8 MPPED1 TELO2 CLEC9A MDN1 TMEM92 FKBP5 HSP90AA1 TCEAL1 ARSB MMP25 PINK1 FZD5 NME2 NFKB2 HSF4 SECTM1 TRIM65 SEPHS1 SCLY TFDP2 FBXO6 TBX15 ANKRD13A ENOPH1 CTDNEP1 PHF5A XAGE2 DAZAP1 SPHK1 RASGEF1C SCD NUS1 PTBP3 TOP3A POLE2 CREBRF DYRK2 WNT2B HAS3 CCT5 PHLDB1 ZFYVE27 CCT6A CDH6 MRPS2 MEAK7 IFRD2 MYCBPAP PSG4 FOXK1 CCBE1 GLYAT SRPK1 TMEM26 GAGE10 TBX2 WIPI1 MTHFD1 ZIC1 HPDL TCERG1 NIPAL3 C12orf75 GLI3 WDR41 CACFD1 MACROD2 ANGPTL4 BIRC3 AUP1 GTSF1 SLC43A1 PLA2G4A MARCKSL1 RNF168 B3GAT1 HDGF EIF4A1 GATAD2A SMPD1 SMARCAL1 RETSAT EXOSC10 LRRC8A BYSL MYB ZNF813 ZNF430 CLDN5 ZNF593 POSTN MXD3 NPAS2 MAMDC2 LAP3 NR6A1 ZNF44 SRMS NUDT2 DIPK2A MSH6 COMMD9 GPR87 CRYBA1 DERL3 OAS3 GAS1 PARP1 SGPL1 ACP7 C1QTNF1 HAPLN3 SPSB2 TIMP4 CD320 ZMYND19 SBDS HSPA6 WDR76 TRIM28 C5 FOXF1 BDNF PRPS2 HUS1 SCARA3 LRIG1 HUNK OR2C1 TFAP4 TMED1 SLX1A PSCA CLDN12 FBL GRK7 PTBP1 TRMT1L SIGMAR1 MAN1C1 LRRC8C CELA2A HRK ACP6 SGK1 FZD4 TAOK3 CNPY3 CCDC148 MNMIP1 TLCD3A ADAMTS5 TIMM50 MLF1 EXOC2 SLIT1 MVD KCTD12 MYLK POLRMT DLG1 LMF2 NT5M PFKP ANOS1 CLN6 BRD3 PAXBP1 ADAMTS4 MEI1 HECW1 KANK1 FADS1 HNRNPU SIM1 LPXN RIC8B HMGCR MCM4 SLC12A9 TSHZ1 HSPD1 GGN PITRM1 ALDH1A1 SLC38A11 SNRNP48 ERGIC1 GPI ATF3 NIP7 ELN VDAC1 ALDH3A2 PAF1 ATP10D ITGB1BP2 SPPL2C FKBP4 OTULIN BAZ1B MRPS12 THYN1 FARP2 RETREG3 CGB5 TIGD1 STAT3 MSC TARBP1 PAEP FAM171B ACAT2 MSL2 TDRD6 NR1H2 SUPT16H NLRP1 PGAM5 ALS2CL RBM14 CSRNP3 ENC1 CTSV STAR LARS2 NRG1 HRH1 PPCS BMAL2 SRRM2 TMEM97 HMGCS1 VSIG10L DNAAF9 PINX1 API5 MAB21L4 PAQR3 MACROD1 MYC ROBO2 ORAI2 NHP2 CACNA2D3 MEOX1 CCL2 FMN2 TCP11L2 SLC45A4 RND3 CASP2 SNAPC5 COL8A1 CILP2 NR2F1 AKAP6 HK2 ADAMTS1 TLK2 WDR26 SLC2A6 ZFHX3 STOX1 FERMT2 TM7SF3 COPE B3GNT5 CDK2 LHFPL2 RHD KCNJ6 DALRD3 LRCH4 LRP11 IGFBP3 FAM25A GDF15 SLC16A6 POU4F3 ZNF25 ADAMTSL2 MRTO4 CNTNAP1 MCAM HNRNPCL1 MINDY4 SMC1A FDX2 PTGIS HSPH1 ANKRD53 LONRF2 TCIRG1 PRMT7 RELB SPTBN2 NAMPT DSEL MC3R MEF2A CCR6 DMBT1 IVNS1ABP CHRNA5 MEIG1 TRIM47 ABHD14B PTPA OR1D2 CXXC1 SLX1B RCC2 EMP2 DPH7 TRIM59 ZNF736 ATAD2 ACBD7 SLC29A1 HOXD9 CDC25A DPP7 BLOC1S3 LGI2 SLBP ZNF594 TAF5 HNRNPA2B1 LMOD1 GCNT4 FMNL3 PTHLH CRELD2 RASD1 GBP1 SPNS1 ACSL1 ZNF449 SMAD6 IL6 VIPAS39 CEBPB PARD6A IL27RA APOO UBE2H SAMD9L ZBED4 IL34 MYBBP1A GPD2 HOMER1 TSPOAP1 CENPV PRKAR2B TNC DDX21 SOX8 CDX2 RFX4 STAT5A MS4A14 TUBB4A ORC1 MR1 ZIC4 TMEM147 PDCD11 SLC35H1 HNRNPF PDE5A SLC43A2 CENPM DSG2 GALNT10 SLC6A9 CHD1 ADGRA3 USP53 CLEC18B OR5K2 AGPAT5 G6PD KMT2E BTN2A2 IFT80 ATAD3B RECQL4 PTPRU EED ARID5B PYROXD2 PPM1H DUSP2 BCL2 TNFAIP6 PCDH10 KLF4 SLC12A2 ANKRD16 MYG1 FOXS1 SERPINB4 ACY3 ABCA1 KLHL24 PDE3B ARHGEF17 CCDC102B TSGA10IP TIPIN NETO2 KIF2C DKK1 ERG28 RGS16 TIMCC HERC2 SALL4 HIGD2B GPHN ANXA1 TRIM2 HHIPL1 CMKLR2 EIF3B CFAP119 SPATA13 NRCAM ULBP1 MYOCD PRKD2 HS3ST1 PTGES PCLAF DMKN CEP250 CCNE2 CHRD TPRG1 EIF4A3 NAP1L1 HNRNPL INPP4B H2BC21 PIK3R4 SEMA3C HNRNPAB KLC1 RTN4RL1 GABRQ CLSPN SLC16A14 ACOT7 RAD51D TAF8 CKS1B GPR88 RBM47 TM7SF2 SYTL2 DOP1A ABHD2 TMEM121B SLC2A12 HBP1 FAM111B PCID2 GGCT SRSF10 SLC1A4 PYGO2 PLXNA2 PSPC1 LENG8 MATN2 EFNA3 HDAC9 TEDC2 FUT6 FGL2 POLR3G CD4 MYL12A ZNF221 PEA15 MT1A MNS1 ATAD3A BAIAP2 FAM120A ACTA1 SHISA8 SH3PXD2B FAM186B MTFR1L STARD10 CDC6 FEZ2 SLC39A8 GEMIN5 GADD45B WNT2 TC2N B3GAT3 DMD PCDHGB2 SUSD6 DLL4 C6orf141 EDN1 KDM2A KATNB1 NCAPD2 SLC9D1 L2HGDH RMDN3 SLC5A6 MYH1 UCHL5 CISH OR5M8 ELFN1 MKX ADAMTS12 TMEM109 IFITM3 TUB FBXO28 DNAJC9 SLC16A1 DKC1 SULT1A4 ALG5 LXN KHK TMEM167A HSPA8 TRAP1 CCL26 VTI1B PSIP1 RNF213 IRAK3 GABARAPL1 KCNA7 GXYLT1 ANAPC13 FRS2 MIF NBEA LOXL4 DENND3 SNRPA1 HBEGF SNAP25 ABHD8 PNP POLA1 STK17A MYH10 SQLE KIAA0040 SAMD9 SGCD ANXA5 NR1D2 ARHGEF12 IL23A LRRC23 SPIRE2 ISCU MSH2 SIK1 TLR10 RASGRP2 NUP188 TMEM129 COL4A4 CAD FUOM GRK2 NR4A2 CDK19 KNOP1 RAB4B EGR3 GAP43 HGH1 ANK1 SLFN11 FBXL6 VPS8 ATP8B1 CCNE1 EGLN3 FLT3LG CCDC9B CST6 VMAC METAP2 RNF19B HSBP1L1 TMEM125 SRSF2 HCN1 MRAS SORCS2 TOP1MT MCM2 REXO2 ACTR3 NEXN CYP27B1 WDHD1 IMPA2 ZMIZ1 OR5AP2 F2RL1 C2orf92 HSPA9 MAGI3 USP31 LRRC7 HDAC4 HOXC13 KISS1R ZNF319 SLC36A2 SP4 PEX19 PGP LILRA2 PPAT PIP5K1C LHX9 SYNM SVIL ALG1L2 TRADD PLP2 RASSF7 PLAAT2 C17orf58 HIGD1A SF3A3 CDCA7 FZD2 NT5E CDT1 KTN1 XIAP INSIG1 SAMD12 KLHL21 PGAM1 TARDBP STX8 TUT1 AMZ1 PPIF POFUT1 RPRD2 NINJ1 ZNF121 XPO5 EIF3A DCTN3 NPC1 ERRFI1 PAQR8 SLC25A42 TPSAB1 CIT SSTR1 COL4A1 SLC12A7 EZH2 GJD4 ZBTB21 BMP6 RBBP8 SON PMAIP1 TRIM72 FERMT1 SIRAL2 HGF PANX1 CDK4 ESRP2 ADAM33 EIF2B4 SLC38A5 PATL2 C2CD2L KRT7 RAC3 DCLK1 ATP6V1A GGT1 HSPA4L TMEM170B SHMT1 METTL21A ORM2 TBC1D4 KIDINS220 DCBLD2 IQCB1 GLS SNX33 CALHM5 ADCY3 ZNF43 BNIP3 MXRA8 USP25 SV2C TUBB CLK4 ZFP41 FAT4 ASF1A FOXN4 ST8SIA6 OTUD4 MCM3 NOD1 ARMC7 SLC41A1 SRM CA7 PHGDH CCND3 PTPN14 SLC20A1 ARHGEF19 NEK11 CALHM6 RHOBTB3 ZMAT3 NOTUM CD83 ADAMTS7 PVR LAPTM4B ALDH1B1 DMPK GPM6B ARMC2 MAP3K14 GRIN2D WLS MCMBP SLC35F5 USP39 C1orf198 RANBP1 HTR2A TAF6 TEX28 LGALS1 CAPN15 TUBA3D LTBP1 GPRIN1 CHRNB4 GART MTMR3 ARNT2 CRBN ID4 PPP1R13L EPHA4 VKORC1 NAGS ZDHHC2 GDF7 RGS12 C2CD2 VAMP2 TTC9B KRT9 PUSL1 NUP210 FHOD3 IFRD1 HES6 PAFAH1B1 CCDC47 TXNDC9 TBC1D3H IFI27L2 NCKIPSD LAMTOR1 MED7 PCOLCE DLL3 ZFP42 UACA HSP90AB1 GFPT2 TLN2 THBS1 RIF1 PCNX4 GNB5 MECR EGR2 CCDC170 RRP1B WNT5A B4GALT5 SLC5A3 PRKG1 NOP56 ADM RER1 IRAG1 KLF6 TMED9 SYNE2 CEP83 ERN1 POMK TSLIG2 ITGB8 TMEM187 RPP25 NPAT RNASE13 TFRC DDX42 ENO1 DCTD ATP6V0A2 CBX2 CCNK VASH2 HYOU1 COL5A3 ZBTB41 BATF3 UBE2K FYN LRRC17 PHF21A DRAM1 MRC1 PYCR3 LIME1 GREB1L KCNMA1 NAGA KCNB1 NEK1 VCAN RAMP1 ABCA12 EFCAB9 TMEM100 ABTB2 PRPF6 C9orf152 TMEM258 FST PCSK5 LINGO3 EIF3G RPL37A CHST4 PIM3 MAP3K6 RNF2 CCN2 KRTAP10-9 GALNT18 LRRC20 ACKR1 NFE2L3 THOP1 ST6GAL1 N4BP2 HNRNPD CXorf49B MIPEP MAT2A IDNK IL13RA2 NBR1 SLC25A10 FOXJ3 IL1RN MAP6D1 CPNE7 SLFN13 ZNF576 TBKBP1 CEBPA PFKFB3 ADAMTS3 CRPPA KPNB1 LRRC8B EXTL2 SKAP1 TUBB2B ZNF732 PDS5B TMEM132A SMOC1 ZNHIT6 GOLM1 EVA1B OST4 CAV2 PCSK9 ANKRD36B SPINT2 OR1E2 TK2 RRP1 HMCES KCTD20 RIC8A IKBIP WWC1 RAPGEF3 TMTC4 ATP8A2 HIGD2A CNST ARHGAP42 CARD9 ARHGAP12 SYPL2 CAMK2N1 XRCC3 SS18L1 PRIM1 RCN3 HGSNAT NFAT5 GNB3 FUNDC1 SIGLEC7 SEMA3G LRPPRC PAICS DNAJA1 PRPF40B PSG5 NFIL3 CASP9 PHLDB2 WNT1 TSR1 DSTN CDKN2B CTSL CXorf49 TRAIP STRIP2 TOE1 CHST15 CHST10 GPR183 COL8A2 CA12 DNAJB2 ALPL PARG HOXA5 CSPP1 TMEM121 GSTA1

Column: 12859_2017_1477_MOESM2_ESM.xlsx-Table_S3-Unnamed_4
Genes (1180): FNBP1L NUDT3 MADD PSME1 PIBF1 ARPC1A RNF149 NRP2 ZBTB41 ZYG11B RPSA PRPF38B MIB1 POLA1 TES ZNF532 HS2ST1 LRP3 ANO3 SRSF5 MACO1 CHPT1 PDE3B WDR20 TCP11L2 LRRFIP1 MTHFD2L ZFAND3 TMEM42 MRPS12 RHPN1 HK1 CHRNE DAPK1 ARG2 PRPSAP1 BCAS4 MRPL24 MYO1B AGK PLEKHM2 SLC39A14 TPD52L2 PLEKHH2 RAB3IP MAF1 C1orf56 CNST VPS13D FOXK1 PBX1 ATP6V1F EHD3 MPHOSPH10 SNX21 DYNC1I2 DCLRE1B RAB33A CACYBP CEP250 PIK3R1 DNAJC13 WEE1 PPP2R5C INHBE OTULINL UTP25 MANEAL TMEM147 CTR9 PIKFYVE LIPH ACAD9 TGIF2 DIPK2A SP100 TUBA1C PGRMC1 COLQ OR51A7 FLVCR1 BAZ1A NPEPPS NDFIP1 QTRT1 P4HA1 NYNRIN ORAI1 ASNSD1 DTWD1 MYO19 HSBP1L1 TXNDC12 LARP1B C18orf21 TBKBP1 ADD1 HEXD N4BP2 ZC2HC1A TMEM201 SERF2 H1-1 CNOT9 RAP2B POP7 HAPSTR1 DARS1 C2CD2L MAP7D1 THRA POLR3D ZNF189 WDR90 CHIC1 NDUFC1 ATAD3A TENT2 PRKCI RCN3 CXXC5 PPP1R15A MAPKAPK3 ADM USP15 EDEM1 ANKRD12 IFNGR2 RAB7A ABHD4 PAIP2 CRELD2 SYPL2 SORD FBXW11 SEPSECS IFT52 MEOX1 SNAP23 GPR3 XRCC4 TM7SF2 PSORS1C1 COX11 CLIC4 CAPN2 ADAMTS4 TIPIN NBR1 OXSR1 MTX2 KNTC1 FAM124B NUDT10 PPP2R5B AKAP1 TRPM4 CHD7 MSRB3 RAB21 GATA6 AKAP9 ALDH1A3 LDOC1 AGPAT5 MCTP2 FOXF2 FIRRM MICA SLC38A9 NEXN ACSS3 FBXO28 ZBTB34 OSR2 SLC6A8 RETREG2 UBIAD1 ZDHHC17 CADM3 RCE1 ZMYND11 CYLD CNP NPM1 TYRO3 NUDC SLC36A1 TBXA2R APOL1 FMOD ATP2B4 STARD3NL ID1 ZBTB7B IFNAR2 LIG4 CHRNA5 PRPS2 GATAD2A MXRA8 ARL10 IL26 MCM4 SKIL TCEAL3 KCNMB4 THOP1 TGFBR1 ADRA1B ARNT2 CPXCR1 RASGRF2 MYT1 NCOA7 BBS9 CHD9 IRAK3 CDT1 ARHGAP18 EXOC1 MIPOL1 SEMA6D PRKAB2 PPARG CUZD1 NSF GRIK2 MAPK8IP1 MAP2K1 CXCL6 TYMS RNF139 CUTA PPP1R12A FGF9 PFDN5 SLC35D4 FCF1 POLI APOBEC3B SH2D4A EFHC1 SCN9A ESYT1 FRS2 MGAT2 B4GALNT4 IGFBP6 CROCC FRRS1 MARCKS SPAG16 DAB2 RIN3 PLP2 PTAR1 TRUB1 HK2 C6orf120 PRKAR1A LONP2 CCND1 LMBRD1 ABCC9 PAXX TWSG1 PHF20L1 RRS1 TOX4 TAFA5 ZNF486 SLC35A3 TNKS2 DNAJC30 SIRAL1 ZNF93 KIAA1671 PAQR4 NRGN FAM20B PEMT LRATD1 UBE2D1 RPL37A CHMP1B ACTG2 GPT2 KLF13 ARHGEF37 TPI1 ADAMTS5 ING1 KDM1B TPST1 DMXL1 RNF13 RELB SNRPD3 ATP1A1 CD46 RABGAP1L BAHD1 SCARA3 WDR5 SAMD8 MR1 HRH1 IGF1 BLM SSTR1 ANG MARK1 SPATA13 DPM1 OSBPL2 NHERF1 USP38 CHMP6 CLCN5 ZDHHC18 TRIM22 HPDL SYNE2 RAB18 UBL3 SLC66A1 AKAP5 TNFSF15 STK17A HEBP2 APEX2 TLL1 UBE3B HEPN1 KIAA0232 ALPK1 CALHM5 C1orf122 H2BC15 GANC CAV2 JARID2 ARPC5L OPTN SUV39H2 USP20 ATF5 CTIF METTL2B TGFB3 ARCN1 CORO1A ACADSB TMEM14B SYCE1L EIF4A2 ZNF827 CDC7 LRRC27 ARHGAP33 C11orf96 TRIM59 CAD CCNH STX11 FST RBBP8 ANKMY2 CAST CDKN2AIP SPHK1 MAP2K4 IMP3 KPNB1 SANBR MFN2 FUT8 NCAM1 KATNB1 TAX1BP1 ZNF182 PSG9 APTX QPRT SLC5A3 PTP4A3 FAM174A BRI3BP TBC1D14 HCCS SLC29A1 INO80B FSCN1 ANKZF1 MAGEE1 RPF2 KANK1 SPEG ECHDC3 GIGYF1 RNF144A IFI30 MAP3K3 CXADR MCPH1 PDCD6 TOR1B ZNF317 INA NEK7 MON2 EMP3 RUFY3 ETS2 NRG4 F2RL2 COMMD10 HECW2 DAAM2 TCF25 HPRT1 SPECC1 ORAI3 ZNF449 RAB23 C1orf74 CISD2 ARHGAP10 VMA12 PDXK FBXO25 WRN LIMS2 ADCK2 CC2D1A HNRNPAB KCNK13 ZDHHC2 STOX1 MSX1 PAICS KRT7 ATP1B3 CEP85 CD68 ATP6V0A1 FGFRL1 RANBP1 C19orf44 MTREX ZBTB48 EIF5A RNASEL NDUFB5 TAB2 KRT16 LTBP4 PDE9A SNRPD1 SLC22A15 SLC27A1 ZNF84 VCAN SNAI1 MLEC SNCAIP KCNT2 PEX11B CLEC11A IL17RB RBM45 GTF2IRD2B SETD1A BUD23 NFAT5 BCL2L13 ABLIM3 CASP2 PPP3CC AP2B1 TMEM50A TSPAN31 MAP1B WASHC4 EPN2 CCNG1 YY1 KRIT1 PIP4K2C ZNF264 FAM111B GJC2 USP25 DENND3 RAB30 NBEA PLEKHG6 GALNT10 CLEC4E PPIF GIPC2 APLF ZRSR2 RREB1 PHKB WASF3 URB2 SMAD3 LHX9 CCT2 RCL1 PRKACB FGGY ZNF280D NBPF15 RNF34 FIP1L1 ACAT1 CMKLR2 NASP MFSD2A PTDSS1 FBXL2 MALT1 ULBP1 HOXC6 MYLK STAC3 TADA2B HSPE1 PCBP1 RABL2A FLAD1 KLC1 NIPSNAP3B LHPP LRCH3 ZC3H14 LAPTM4B ANKLE1 GADD45B TACC1 TRMT9B AOX1 MYB ATF7IP2 RIT1 DNAJA3 SMAD6 RSL1D1 SSTR2 APPL1 SLMAP SND1 PDS5B HCFC2 PODXL2 LOXL3 DKK1 DCLRE1A DUSP16 ZNF385D TIMM17B TCF4 POFUT1 HPSE HAS2 TCF20 GMPS C8orf48 CCNE1 ZNF584 TCF12 STRADB DLL4 SLC10A6 MOB1B CD83 TTI1 PDP1 GTF3C5 INTS9 CLN5 EXTL2 ATP5F1D PRMT1 ALMS1 ITPR3 POLR2M RAB11FIP3 S100PBP PRR3 NBPF3 GLT8D2 ZNF341 LEPR MIB2 YEATS2 ADAM23 ZNF772 RBM33 HNMT LSM14B RUSC2 AJUBA PIGF ANXA4 TRMT1L PICK1 ARHGAP45 MARS2 FKRP ASF1A ANKRD42 BMPR2 KISS1R ELK4 SETDB2 TMEM121 DCLK2 RASAL2 FOXC2 FKBP4 KHDRBS1 SPIRE2 INSIG1 PCDH10 NCF2 KLF10 SNRNP70 LRTM2 SCHIP1 TAOK1 TMEM220 OR1Q1 BICRA MARK3 MYL12B ACAT2 RPL10 OGA VAMP3 USP40 SCN8A ACTR10 BHMT2 SLC7A2 SLC26A6 SENP5 PNP PKP4 FRMD6 HECA ATRIP SYNM TBL3 TBCEL PRMT2 UHRF1 COPS3 SLC75A1 ALPL DRAM1 WDR41 CAPS2 SOCS5 GNAI1 FJX1 CYP39A1 HUNK CCL2 GOSR1 CYP27B1 EIF4A1 WRNIP1 DNAJB4 DHX9 PAFAH1B1 CCNK NDUFS7 TPM4 CCDC22 EDN1 TTL CRX ALDH3A2 RNF11 ARHGEF17 HMCN1 HNRNPUL1 ODF2 PTPA P2RY1 NR4A1 GOPC SPTLC3 OTUD7A FGF2 INVS CLDN23 TRPC1 DHX30 SFXN3 ADCY2 ZNF672 CAB39 PHLPP1 TSPAN9 SS18L1 STK32A BCL2A1 CBX2 GNB3 KHK NXNL2 DDX21 DCBLD1 LAMC1 PDXP PRR7 ITPRIP MAT2A TRAF2 PPAT RNF115 RAP1A STX12 CEBPB TMEM132A ARHGAP23 KAT6B OSBPL6 COPS7B INTU SUPT16H TTC39C NCAPH2 DKC1 RASL11B ELFN1 TTC3 CLIP4 MORF4L2 KCTD16 BMAL2 MTHFD1 POLK SAMD12 COQ6 KLF8 NUP188 WSB1 TRAF3 SENP6 SAMD9 CLDN12 MDN1 TRAF4 ZC3H18 BZW1 NSDHL BMS1 RMI1 GOLGA4 PFKM EXTL1 STUM SLC35F2 CCDC80 CEP43 INSM2 CLIC6 FOXJ2 AP1G1 SPATA2 EFR3A ZNF324 PROK1 RIPK1 PARVA PWP1 IKBKB ADAM15 KTN1 ATP8B4 RAN NUP62 TEX15 IRAK2 UTP15 CHMP5 DYRK2 TRIM2 RHOBTB3 PFKL CAV1 DELE1 SPRED3 SLC20A1 VASH2 ZCCHC7 RAP2A PIM1 SAFB CCDC18 SNPH SERPINB6 POLR1E TMEM170B ESYT3 IGF2BP1 CHMP2B PCGF5 UBE2E1 FAM32A NARF BICD1 LARS2 CCDC68 PINK1 PHRF1 PANX1 CDKN1A ZC3H11A TTC21A B3GALT6 SDF2L1 GPR39 HNRNPD MCM5 KCTD15 TDRD10 MME FOXK2 RAB3GAP1 AOC2 ENPP1 MAP3K1 NT5M B3GNT5 DIRAS3 GNL3L ASPHD2 ALDOA ARFIP1 TAF9B ATG10 SPDYA DHTKD1 DOP1A SLC14A1 RAB40C B3GNT2 MDGA2 ITCH ZNF354B CLDN5 MAN2A1 SH3BP5L MAMDC2 SCFD1 KIAA1586 ITGA3 PWP2 ZNF749 LASP1 LRP2BP IQGAP1 TENT5A TEAD1 PANX2 MCMBP TMEM38B C12orf75 ITPRID2 DIXDC1 ZFHX4 SPINT2 TSHZ1 PFKP SAMD4A USP53 PKIB ATOSB RND3 ATXN10 PPM1B MIF SLC9D1 PLCG1 NXT1 SRD5A3 MYO6 PGPEP1 RSPRY1 NR1D2 DNAJB11 CHAC1 CFAP300 SCN11A PDCD11 LBH ATAD3B MECOM TXLNA GNL3 MAMLD1 SPIN1 SLC25A18 OLFM1 LUC7L2 DYRK1A REL TADA2A EIF2AK4 FAM78A BZW2 HMGN4 GRM8 FZD7 MAF MAX CRIM1 PHF13 ZNF684 ATF7IP ANKIB1 SPINT1 PPP1R14C KLHDC2 RWDD3 PTAFR ERP29 METAP1 ABCD1 ZNF480 NOP56 COG5 IL1RAPL1 RALA RABGAP1 MTR PLK3 UBTD1 TDP2 VEGFA VCP NUP205 MYL12A PRPF18 PSEN2 NUP85 PHAX PSD4 MDFIC PAQR8 ADAMTS15 CDH3 LRRC8E NDUFAF8 RCN2 RALGPS2 TIMM21 ANGPTL4 PPCS KLF3 SH3BP4 MORF4L1 STK11IP AR GLIPR2 LYPD6 ANP32B WWC3 PRPF3 TRIM28 WNT5A EPS8L2 MRTO4 ENOPH1 HEXIM2 H2AJ INPP5A PSG4 STAT5A AFTPH ACVRL1 TOE1 NSA2 MYC RCN1 DDX11 PDE1C KLHDC10 NIP7 PPIL3 TMEM131L POLA2 BACE2 COMMD7 DECR1 FBLN7 RGS12 NCOA4 RAB22A ZFAND6 PMEL TSEN54 EGFL7 RHBDD2 GLCCI1 BNIPL HDAC1 CCDC50 ADAMTS12 TREX1 TGS1 SIPA1 SGPL1 SLC17A9 CMBL ZKSCAN1 LARP4B STK16 CSPP1 ATP6AP2 TXNIP FGF5 IPO7 ZNF391 U2AF2 MTMR3 CSF2RB HDAC9 SLC2A12 PCNT ACOT7 THNSL2 NFATC1 CTF1 ZCCHC3 SFI1 CDC16 LNX1 SHC1 CD47 JMY ALKBH7 CPEB4 GPSM2 MFSD1 ATL3 FAM114A1 LRRC45 RGCC ITPRIPL1 PLCB4 APOBEC3G SGIP1 DEGS1 TASOR2 RRP1B PCSK5 ZMYM4 NSUN4 ANGPT1 PTBP1 C1QTNF1 HERC3 PFKFB3 SERTAD3 NCBP1 TELO2 NLGN3 ALDH2 GUCY1A1 WDR44 MYOM2 SLC1A1 SLC10A5 SORT1 PIN4 BAG4 ATP10D ZNF148 ZNF441 CHAF1B ARHGEF18 EDNRB UBR2 TMT1A ANKRD13B ZDHHC14 MSH6 IL27RA NHSL3 TMEM179B ZNF697 ZNF677 HTRA3 SRSF6 RAC3 FGFR1OP2 TLCD3A NCK2 GHITM AFG2A ROBO2 GMCL1 R3HCC1 FBLIM1 FGFR3 SEC22A GPX7 APC ESRP1 PGM1 CSK ARMH1 TRHDE PRPF40B KLHL20 YPEL5 TMEM181 TRMT61A ASPHD1 ARID5B HSPA4L GRAMD2B TNFRSF12A ZC3H6 DGAT2 MCM2 CPSF6 EXOC4 GREM1 NKIRAS2 PLEKHG4B IGBP1 FAM171B RIOK3 SLC25A46 ARHGEF12 EEF1B2 ST6GAL1 FHOD3 FMN2 IL17RA ULBP2 TLE4 IL1RAP PDLIM4 FAM149B1 MDM2 CYP51A1 UCN2 ZNF462 RAP1B TNFRSF10D NME4 HNRNPM WDR3 SMOC1 BRK1 HTATSF1 MOSPD3 MVP CCN1 RAB2A UNC50 NFKB2 LMO4 TBCD TRMU HAS3 COPS4 SYT9 CHCHD5 ARHGAP42

Column: 12859_2017_1477_MOESM2_ESM.xlsx-Table_S4-Unnamed_4
Genes (174): MYOM2 ZNF567 MFAP3 EFEMP1 ADCY1 ADCY7 STX16 DLL3 CGN LFNG RNF8 PLS1 TCF4 STX4 MYH7B TRIP10 CATSPER1 VIM PPP1R12A TPM4 SORBS3 ZNF136 CALML6 INA PPP1R12B RALY LDB3 ZNF740 B4GALT2 GULP1 FBLN2 DTX3L NDN NASP CNTNAP5 CACNA1G HEXIM1 TCAP B3GNT4 TRIM28 RAB11FIP4 STXBP5 RALA RABGAP1 CNTN1 SNAP47 EXOC1 NEURL1B MYLK2 MIB1 EXOC4 RAB8A MIB2 RAPGEF4 GOPC DTX3 POFUT1 ZNF224 GNG10 CALD1 B3GNT2 RIT1 TNNC1 UNC5A TRIM24 PSEN1 HEXIM2 RAB11FIP3 ZNF488 RALGAPB PSENEN MAGI3 CHAC1 TNNT3 CAMK4 MEPCE NSD2 B3GNT7 NR4A1 MAST1 KCTD15 RAB3IP MDK ST3GAL6 NCOA7 CBX3 ZNF462 PPEF1 ADAM10 MYL9 MAGED1 CHST2 RNF4 VTI1A CPE PDE3B ZNF263 FMOD STXBP1 VAMP4 MYBL2 PCSK5 KIF26B MYH14 RAB10 PSD4 VAMP5 FBLN1 CD164 STUB1 MYL6B RYR1 MYLK4 ZNF268 EMD MYLK ZNF382 GCFC2 POGK TSPAN1 ABI2 LRP3 SENP5 STX17 IKBKE ZNF646 LRP1B NCSTN RHO SLC30A8 DTX4 E2F3 NOTCH2 MMP24 ZNF345 ST3GAL3 LTBP4 EHD3 SH3BP1 STXBP3 STT3A MYL12A RAP2B TNFAIP8 HNRNPAB MYB PSEN2 CNTNAP4 RAP2A FYRD1 MAML3 AFDN ITGB1BP2 ATL1 PDE1C ACTG2 ST3GAL4 MYL12B ADCY2 MAGI2 TRPS1 TCF20 TPM1 SNAP29 MYLK3 MMP15 WDR12 TBKBP1 ARF6 DLL4 EXOC3 MYH7 MYL5 MYH6

Column: 12859_2017_1477_MOESM2_ESM.xlsx-Table_S5-Unnamed_1
Genes (8): RNF168 ORAI2 VDAC1 PGAM1 MVD TRADD POLR1E ARNT2

Column: 12859_2017_1477_MOESM2_ESM.xlsx-Table_S5-Unnamed_3
Genes (525): ORAI1 RSPO1 MAP1LC3B2 TBCC GBE1 SORD SMS DBF4 DDX27 BAZ1A ACTRT1 ATRIP RFK CDC7 PPP1R8 MFN2 DNAJC7 CCT3 PDSS1 TRAP1 TOMM40 FZR1 ATAD5 DDX10 UGP2 TACC3 TOMM7 PGM1 IDH1 RIF1 TK2 MAP3K5 BEX2 USP8 GCLM NKD2 TNFRSF14 BOP1 FZD7 TRADD NR1I2 ARL2 PGAM4 NME2 PTK7 GPX1 GLS DDX47 SNX12 WNT2B PYGB FUNDC1 CS LRRFIP2 TDP2 DKK1 CSNK1G2 TBCB TRAF1 TNFRSF4 TNFAIP3 TNFRSF10C MCM2 SLC25A4 MDC1 SAG BAK1 MCM3 DDX49 FAS MCM5 DNAJA4 MYBBP1A PRIM1 CCT6A HPD TTC8 GNL3L STIM1 WRAP53 ARR3 VDAC1 BBS4 SARAF FZD4 COASY ATG10 WNT8B NME4 ELAC2 TBX4 JADE2 DYNC1LI1 UBE2H GPX4 ISYNA1 RBCK1 NME3 WNT16 OXCT1 PFDN5 BAZ1B UBE2V2 APIP TALDO1 POLR1F TKTL2 CSNK1A1L CRACR2A SMPD3 ECI1 CCT7 CCT8 TOMM5 PFDN1 FZD2 BBS1 PNLIPRP2 NOLC1 SFRP1 CD27 TCHP MCM7 HMGCS2 ANXA4 PES1 TUBB2A TCEA3 ASAH1 DCLRE1C ATG16L1 TBCA DDX56 GTPBP4 SLC30A8 ENO2 UIMC1 SERPINF1 RSPO3 TUBA1C HSPA4L ENO1 UTP14A STIM2 TAF1B NOP56 FBL ORAI2 DNTT TUBA1B AUP1 CAVIN1 MAP4K4 PFDN2 LTA4H VDAC3 WNT11 MGRN1 PYGL WLS RRP1B RSPO2 WNT10B TNFRSF9 BBS2 NAF1 SFRP2 GINS2 WNT5A WNT7B TNFRSF1A TUBB6 GFPT2 DNAH5 BBS7 CLSPN SMPD2 ORC2 CCT6B BRCC3 ROR2 DAXX BBS12 ZNF341 ORC3 BAG4 KDM4A AKR7A2 WIF1 SLC25A6 NOP10 ATG12 RFX6 NME1 DNAH7 RRN3 BID PGAM2 ARL2BP GPD2 ARSL MCM10 RASL11A ZC3HC1 TNFRSF10D TANK PRORP IGFBP4 IER3 LZTFL1 PPIF SIM1 GINS4 TBCE MAP4K3 SNX3 ATP6AP2 MCMBP PDCL PIH1D1 MVK REN MASTL GNB2 SLC25A10 WNT10A WNT9B DVL3 RAB33B HSPE1 PYROXD1 TUBA4B TBC1D5 POLR1G HELB KRT20 MTERF3 FTSJ3 ALDOB ATG7 LRP6 VBP1 PINK1 ORC6 ABRAXAS1 TUBB8 CSNK1A1 TUBA3C TUBB3 MAP1LC3B KLK10 NOP58 KIFC1 ACADVL AK1 MKNK2 POLA2 NOP2 MDH2 FRZB DDX21 RRP7A LMNB2 ATP2C1 PSAT1 ENO3 NDP DDX18 GCLC FASLG POU3F4 GLUD1 CCT5 RYK DEK NRK ARK2C ATG5 LGR5 GAPDHS ALDOC AK2 RIOX2 NANS TNIP3 NPAS4 GLUD2 DDX54 KREMEN1 ALG11 DBF4B ATG16L2 NPAS1 SFRP5 NSD2 TRMT10C FZD5 POLR1E TAF1A NSMAF TNFSF10 MVD WNT3A CDC6 ITPA MAP1LC3A PIF1 DNAL4 PDSS2 TUBB2B GNL3 GNB4 GFPT1 CCT4 VPS26B MRI1 KIF1C DDX51 TP53INP2 RNF31 TUBA3E CTHRC1 ACO2 POLR1A NPAS3 KAT7 FZD9 WNT1 ZNF655 KIF1A WNT7A VDAC2 WNT2 ORC5 SLC25A31 LGR6 WNT5B FZD1 TAF1C POLR1C MAP3K9 OTULIN CRIPTO ALDOA WNT9A ENSA PGK2 TNFRSF8 RNF168 ALPK3 TOMM6 MAP4K2 SIRT4 SLC2A14 HERC2 ARNT2 RHBDD3 VPS26A BPGM TAF1D RNF43 MCM6 DKC1 DKK4 PGAM1 TOMM70 FKBP1B POLA1 PORCN KDM4B BABAM1 RNF4 PFDN4 MCM8 BBS5 CDT1 ING5 GPC3 KLK7 SGSH PISD UBTF FZD8 AKR1B15 ATG3 FADD IDH2 BABAM2 KREMEN2 NAPSA WNT3 SHARPIN TXNDC17 CASP2 DNAH8 FZD6 TKT ORC1 DNAJA2 RASSF5 TNFSF4 RENBP TMED5 TUBB1 ZMYM4 PGD DDX31 TBCD MCM3AP AHSA1 CCDC88C PIDD1 DKK2 POLR1H CFLAR TNFSF9 GINS1 BRPF3 FZD10 CA10 DAND5 WNT6 TCP1 GNL2 COQ6 POLR1D FBXO7 TNFSF8 DNAI2 EMD CRADD HMGCS1 RNF8 MADD GAPDH CER1 SMPD1 TUBAL3 TXNL1 TOMM20 RPA4 EDARADD PCYT1A SOST NOC4L ROR1 SFRP4 POLE TRIM37 WNT8A CLIP3 MFN1 TCF20 MCM4 POLR1B ANTXR2 TUBA8 RIPK1 CCDC28B BBS10 CCNA1 FBLL1 PFDN6 CD164 PGK1 CAPRIN2 HSF2 CCT2 DUT ORC4 PYGM EDA EDA2R HSD17B10 WNT4 PDCL3 POLE2 ATIC CARD10 BEX3 CSNK1G3 TTF1 DNAH3 GZMA BBIP1 PCYT1B PRIM2 MESD EDAR UBE2E3 WIPI2 APCDD1 TMEM88 ORAI3 ACLY VPS35 VPS29 TTC1 NHP2 PDRG1 GINS3 UBE2W DNAJB13 ZNRF3 TNFRSF10B MKKS LMLN CDC45 AKR7A3 ARL6 KIF1B TOMM22 TUBA1A ZNRF1 LRP5 RSPO4 NKX2-6 UBE2G2 TNFRSF17 MAP4K5 FZD3 RFFL TRPS1 TAX1BP1 BBS9

Column: 12859_2017_1477_MOESM2_ESM.xlsx-Table_S6-Unnamed_3
Genes (507): PLXNB2 H2AC7 HDAC6 ADAMTS4 H2BC15 H2BC17 CHST14 LAMC2 GLA SNAPC5 HOXC4 PLA2G1B H2AB1 DSE PRORP CHPF POU3F1 SNAPC2 ALX1 TMPRSS6 H2AC25 TREM2 SNAPC1 MMP19 DPYSL3 POLR1A ACLY MYNN CALB1 H2AC18 SGCE HDAC9 SORBS3 MYL12A MYH14 MYO18A ACTA2 POLR3C CHRNA5 PYGL HOXC11 MYLK3 SEMA3D POLR1H GIT2 PSAT1 BRF2 NID1 CHPF2 LAMC3 POU4F1 PHF11 WTIP GTF3C2 ZMPSTE24 IGFBP7 SEMA4C POLR1G MACROH2A2 DTNA AGRN PLXNA1 CS H2AC1 RRN3 H2AC20 NAP1L1 FSCN1 NLRP5 H2BC13 SNX12 PYCARD ISYNA1 POLR3A H2BC21 PTP4A2 POLR3K RASL11A H2AZ2 MYLK2 AKR7A3 TSPY1 H2BC12 HOXA13 PLXNC1 PAK6 SEMA6D CHRNE FAP HOXA10 TAF1B EGFLAM SEMA3C HOXC9 PODN HOXD4 ELAC2 H2BW1 HOXD13 MYL11 TCEA3 HOXD12 CHRNA3 H2BC5 CHRNA2 TSPYL4 IGFBP1 MIXL1 DQX1 SCN4A COMMD7 RRP1B HSF2 MYLK4 PGD HS3ST2 ACO2 HDAC4 LAMC1 HR NME1 RDH10 LMOD1 CSGALNACT1 ATIC MYL6 OAT FOXD1 NEU1 ACSM3 CRCP POLR1B POLR3G DLX6 MNDA MDH2 PGAM1 NKX2-4 DST SEMA3G CSGALNACT2 SEMA4B CHRNB2 PISD CHST13 PBX3 H2AC21 OXCT1 NRP1 STAU2 PLXNA2 HOXB2 MUSK PDIA5 SEMA6B PCGF1 PYROXD1 POLR3D H2AC4 TPM1 MMP12 ALDOA BCOR MOB1B CHRND CNN1 HPD POLR3GL LMX1A LAMA4 TH GTF3C6 KIF26B NRP2 SNAPC3 GAPDHS RRP7A NME3 RAPSN H2AZ1 NAP1L5 COMMD6 GPX1 SSB RAX2 UGP2 POU4F2 TCN1 LATS2 HSFY1 ALDOC DEK NAP1L2 HSD17B10 ATAD5 GTF3C4 DTNB FOXD3 CDC42BPA PXDN TAGLN AK2 NCAN COMMD4 NME2 COMMD1 POU6F2 NAP1L4 CHRNB4 H2AB2 SGSH POLR3B RBPMS GBE1 H2AC11 HOXB8 BPGM DHX32 DUT MB MMP10 SCG3 SGCG SEMA4A BDP1 LAMA5 CIT ITPA MMP20 RLF H2BC26 H2BC1 DPYS NAP1L3 BCORL1 CAPN15 AKR7A2 ALX3 SEMA3A CHST7 COMMD10 LIMK2 POU3F3 PGK2 SORBS1 ENO3 H2AX CDX4 TAF1C HOXB4 SNTB1 SEMA3B FOXO6 PYGM CALD1 SNTA1 DPYSL4 HOXA6 HDAC11 PBX4 GTF3C5 MYL10 NANS CGN UST PGAM4 HOXC13 CTSA POLR3H B3GALT6 CHRNB3 RABGGTA ANKRA2 SV2B HOXA9 H2BC18 ISLR TFIP11 CHRNB1 HOXD9 KDM2A RFXANK TRPM7 CHM MYH11 HOXB5 PRRX2 AK1 H2BC14 SMS SEMA4F MVD SGCA JADE1 UTRN CHRNA6 SGCD POU6F1 LDB3 ECI1 MYL7 RND1 PPP1R12A BAZ1B MEIS3 GLCE HOXD10 CHRNG ZNF337 MACROH2A1 HDAC8 HOXD8 B3GAT1 PAK4 SGCB PTPRZ1 NME4 GTF3A CHST15 DDX21 COASY GAPDH LHX3 GPX4 SORD MYL2 H2AC12 SV2C HDAC10 RAX MYH10 MVK HAND1 CDH11 EMX2 SEMA6A CAVIN1 RABGGTB TKT NDST2 POLR1E PCGF3 GCM2 CTRB2 COMMD3 SEMA3F LAMA2 GTF2A1L USP50 EN2 POLR3F DPYSL2 HS6ST2 PPP1R12B POLR1F CAMTA2 H2BC3 SGCZ HOXA11 VCAN ITGB1BP2 H2AJ SEMA6C FAAH2 H2AC14 HOXA5 TALDO1 TAF1D GXYLT1 CRMP1 MEIS1 COMMD5 LAMB2 AMOT CHSY3 FOXD2 MOB1A PBX1 PGAM2 UBTF CSPG4 ACADVL B4GALT7 HACE1 HOXB6 STXBP3 TTF1 GPR183 DAG1 CD52 BRF1 GTF3C1 ENO1 MME POLR1D TKTL2 DSEL MLLT1 GTF3C3 HDAC5 PLXNB1 COMMD2 LAMB3 POLR1C SLC7A5 LDOC1 SNX3 IDH1 PTPRS TPM4 TXNRD3 DMD PLXND1 PGK1 H2BW2 GOPC HS3ST5 CSPG5 HOXC12 FARP2 CHSY1 ZNF143 DLD MYL5 BGN CHRNA1 DCN HPSE2 CHST12 MFGE8 H2AC6 GLB1 MYLK POU3F4 SEMA4G POU4F3 NID2 SEMA3E RND2 TBC1D5 TPM3 CHRNA4 PYDC1 PYGB ACTRT1 CHRNA7 MYL6B MYL12B HOXA4 LAMA3 HOXD11 LMX1B ARHGEF6 PLXNA3 PPP1R12C SAV1 B3GAT3 BCAN B3GAT2 LAMB1 TPM2 GPD2 CD151 LAMP2 CHRNA9 FES ACTG2 KDM2B SV2A H2BC9 MYBBP1A CHST3 AMOTL1 CHML ALDOB TRMT10C LAMA1 NLRP6 TAF1A POLR3E NTN4 AMOTL2 PBX2 PTS MYH9 ALX4 LTA4H SOX15 FLOT2 COMMD8 HOXC10 DPYSL5 MOXD1 PGM1 ENO2 HOXB13 DRP2 ASS1 MEIS2 PLXNB3 HDAC7 SNAPC4 PLXNA4 CHST11 CHST9 MYL9 H2BC11

Column: 12859_2017_1477_MOESM2_ESM.xlsx-Table_S11-Unnamed_1
Genes (188): HES1 EIF4E1B GGCX CDK4 CYBA CXCL1 BATF3 EIF4E2 C1GALT1 GNGT1 CCL2 CDK19 CDKN1A CCND3 DLG1 CCNK EFNA3 ABCA4 CNTNAP1 ARHGAP12 ANAPC1 CDT1 CENPM DSEL BCL2L2 ALPG ARHGEF17 GNA13 CBX2 CARD9 CTSA EED ATF3 DDX21 ANXA5 CACNA2D3 CD47 ANXA1 DPP7 CCN2 CEBPB CD4 ANAPC13 AQP1 ACACA GATA2 EDN1 EIF3H CHST15 CCT5 ARHGDIG CSNK1E APOA2 CNTFR EPHA2 CHD1 CKS1B ADAM15 HBEGF CEBPA FES EGR1 ASF1A TSPOAP1 FGFR3 COL8A2 CDC20 ARNT2 ANOS1 ACTR3 HDAC3 BAIAP2 CCN1 COL4A1 GALNT15 EGLN3 DCTN3 BAZ1B GNAS GNLY COL9A3 ABCA1 ADAMTS3 FBXO6 ATP8B1 CAMK2A CISH ACTA1 CXXC1 CXCL12 GNAI2 DMD FIP1L1 CCL26 CCNG1 CD34 ADCY3 ADM CPSF1 DLG2 CEP70 CXCL2 CDC25A CIAO1 CPT1A CASP2 EEF1A1 EXO1 AGRN DNAJA1 CAV2 EZH2 ANK1 ARHGEF12 ABCA12 GRK2 CYFIP1 EIF4G1 CDKN2B EGR2 EIF3A ACOT8 A2M COL11A2 COL4A4 CCNE1 BTG2 HDAC1 B3GAT1 COMMD8 FOXO3 DLX2 BMAL2 GRIK2 ARL8A CDC6 CCT6A BRSK2 RACK1 BCL2 E2F2 BBS9 DKK1 EIF3B CLSPN E4F1 ADRM1 GRK5 CAV1 EIF3I CDK2 CIT CCT7 BNIP3 ACSL1 F2RL2 CCL7 CD28 GRB7 BIRC3 ARHGAP31 CAD EPAS1 CTF1 CCNE2 FGF1 FHL2 CHRNA1 CASP9 CAMP EIF4A1 CREB3L2 BCL2L11 CDK3 ELN COL8A1 F2R EPB41 AKAP13 B3GAT3 CCR6 COL5A3 DKC1 FGF11 COPE CAMK1D ATP1B3 CEP250

Column: 12859_2017_1477_MOESM2_ESM.xlsx-Table_S14-Unnamed_1
Genes (9): COMMD1 PLXNA1 GNL3 POLR1C PCGF3 CTSA VCAN DLL4 LAMA5

Column: 12859_2017_1477_MOESM2_ESM.xlsx-Table_S14-Unnamed_3
Genes (427): MYLK3 SEMA4F POLR1D NRP1 CHRND STXBP3 PGAM2 GLCE H2AC7 TRPM7 SNTB1 STAU2 SNAPC2 CHRNE CHRNB2 TPM1 GTF3C2 GOPC H2AC25 POLR1G AKR7A2 CDH11 TREM2 CD151 PLXND1 ISLR H2BC26 GPX1 SGCB CHRNA2 H2BC17 MMP20 POLR3B MFGE8 NAP1L4 H2AB1 H2AZ1 POLR3H GIT2 DCN MYL5 CHPF2 TAF1D CNN1 PLXNB1 TAGLN MFNG CHRNA7 SEMA3A HDAC11 CHRNA3 MYL12A CHRNA6 HSD17B10 SGCD LAMC3 COMMD7 CD164 POLR1E NANS NRP2 SGCE CHST15 SEMA3F DTNA MVK NME2 CHST11 PLXNA3 NID2 TKTL2 POLR3GL PLXNB3 CHST7 PGAM4 JAG1 SV2A CHST12 ATIC CHSY1 NME4 ASS1 FARP2 GTF3A H2AC1 COMMD5 GPX4 USP50 GAPDHS H2BC5 NAP1L1 PXDN H2AC14 CHSY3 EGFLAM DPYSL2 DPYSL3 H2BC12 POLR3E MYH11 PISD DLL4 COMMD4 OXCT1 PLXNA4 LMOD1 AGRN LDB3 NTN4 SNX12 FLOT2 ADAM12 CIT ISYNA1 ANKRA2 PHF11 CHPF ARHGEF6 PGK2 MYL10 PYROXD1 GTF3C5 PAK6 PRORP DST MUSK MYLK2 HS3ST2 SORBS3 PES1 NAP1L5 ACTA2 MAPK15 SNX3 KCTD15 COMMD2 NEU1 LAMP2 SEMA3E PLXNA1 PYGB HDAC8 MYL11 ITPA H2BC14 LAMA5 GPD2 HPSE2 DTNB CHRNB4 HACE1 DDX31 H2BC21 GNL3L KDM2A POLR1F H2BC11 PLA2G1B GAPDH POLR1B CHRNG MYNN CSGALNACT1 ENO2 H2AC20 TTF1 SNAPC1 POLR3G DRP2 DLL3 SORD MB RABGGTB CSPG4 H2AC4 SEMA3D B4GALT7 BOP1 TRMT10C MYLK4 UBTF H2BC18 DUT H2AC18 HDAC4 CHST9 H2AC11 H2BC3 LDOC1 PGAM1 LAMA3 POLR3D HDAC5 SEMA4A MDH2 MYL6B TCEA3 HS3ST5 GTPBP4 PTP4A2 CHRNA1 PLXNC1 CHRNB3 RDH10 HDAC6 FOXO6 SEMA3G TKT POLR1C MACROH2A1 TXNRD3 GTF3C6 DMD PPP1R12C PGD H2AJ MYO18A CHRNA9 ENO1 POLR1A PLXNB2 H2AB2 DPYS PODN MYL9 MYBBP1A POLR3K NDST2 H2BW1 B3GAT1 MVD MOXD1 RAPSN GTF3C1 PLXNA2 BCORL1 CHST14 HS3ST3A1 SV2B GLA SEMA3B FES GXYLT1 GLB1 NCAN PPP1R12A POLR3C HDAC7 CHRNB1 RND1 SNTA1 TBC1D5 LIMK2 UTRN SNAPC3 HS6ST2 LAMB2 LAMC2 H2BC9 GNL2 H2AC12 CHST3 MYL7 PGK1 MYLK DSEL MYL6 NID1 MACROH2A2 COMMD3 NME1 NEURL1B BCAN PYGM ECI1 CHST13 PCGF3 UST H2BW2 SEMA6D KDM2B ACADVL VCAN HDAC9 JAG2 CTSA TAF1A DPYSL4 AK2 MYL2 KIF26B TAF1C SEMA4G CHRM1 SNAPC5 PYGL SGCZ CAVIN1 CSGALNACT2 GTF3C4 PGM1 ZNF143 ACLY TMPRSS6 POLR3A ENO3 IGFBP7 TPM4 YIPF3 NAP1L3 ALDOC RRN3 SCN4A BAZ1B NAP1L2 H2BC1 PCGF1 AK1 MYH14 H2BC15 SORBS1 DAG1 BGN FAP CDC42BPA CGN GBE1 TAF1B TSPY1 B3GAT2 PTS FTSJ3 H2AX NME3 SEMA6C PPP1R12B SNAPC4 CS RRP7A TSPYL4 OAT MAGI2 RASL11A HSF2 SEMA6B LAMA1 DLL1 MIB2 B3GALT6 ITGB1BP2 SGCG DSE CRMP1 BRF2 BRF1 DEK LAMA2 POLR1H DPYSL5 CALD1 SEMA3C LAMB1 COMMD6 GTF3C3 TPM3 BDP1 PTPRS CHML AKR7A3 MYH9 DLD COMMD1 MYH10 PSAT1 ACTG2 SEMA4C LAMB3 ZNF337 PTPRZ1 ELAC2 FSCN1 SSB NEURL1 IDH1 TPM2 CHM MMP19 COMMD10 RFXANK HPD MYL12B BPGM ACO2 H2AC6 ADAMTS4 LAMC1 PAK4 TNP2 UGP2 COMMD8 B3GAT3 SGCA H2BC13 LAMA4 ACTRT1 GNL3 H2AZ2 MIB1 POLR3F ATAD5 SEMA6A CHRNA4 ALDOA SV2C MYO1C RABGGTA HDAC10 CRCP CSPG5 H2AC21 TALDO1 DDX21 RRP1B ALDOB SEMA4B BCOR CHRNA5

Column: 12859_2017_1477_MOESM2_ESM.xlsx-Table_S15-Table_S15_This_table_lists_the_pathways_associated_with_the_genes_in_the_modules_identified_without_using_distance_weighting
Genes (7): VCAN CTSA LAMA5 POLR1C PLXNA1 DLL4 PCGF3
